Paper: PMC6662618
Gene lists read by software from the paper's tables and supplementary files (Rummagene). Names were converted to human gene symbols, whatever the organism studied; row order is not kept.

Column: v1.xml-Table_1-Gene
Genes (5): ASXL1, DNMT3A, JAK2, TET2, TP53
